Gene lists read by software from the paper's tables and supplementary files (Rummagene). Names were converted to human gene symbols, whatever the organism studied; row order is not kept.

Genes (10): OBSCN, LMTK3, ALPK2, ERBB3, EPHA5, PAK1, SGK1, CRKL, MTOR, GRK7
Column: oncotarget-06-16981.nxml--Gene_ID
Caption: We previously reported constitutive activation of mTORC**1**  Top candidate kinases identified in the high-throughput shRNA kinome screenLMTK3SGK1ALPK2OBSCNCRKLMTORPAK1GRK7ERBB3EPHA5RHEB1nullT1GFP1

Paper: PMC4627286
